Paper: PMC5527099
Source: Rummagene, which extracts columns of genes from supplementary tables. Genes are given as human symbols even where the study used another organism, and not in the table's order.

Column: 41598_2017_6922_MOESM3_ESM.xls-UP_in_CAF_Terms_with_Genes-Gene_Symbol
Caption: that were subjected to LC-MS/MS for comparison of proteomes by spectral counting. Of the 2,**3**  Supplementary Dataset 3
Genes (188): AAK1 ACIN1 ACP1 ACTBL2 ADAMTSL2 AFDN AFG3L2 AGRN ALDH2 ANK3 ANP32B ANXA4 APLF ARFIP1 ARHGAP17 ARHGAP18 ARPP19 ASIC3 ATF7IP ATP5IF1 BAD BASP1 BPTF BRCA1 C19orf33 C1orf116 CALD1 CARMIL1 CAST CD2AP CDC42EP1 CDC42EP5 CDH23 CDK17 CDV3 CGN CHCHD2 CMPK1 CNBP CNN3 COMMD8 COX4I1 CRKL CTSV CTTN CXADR CYB5R1 DAP DDX21 DNTTIP2 DSTN DYNC1LI1 ECHS1 EIF4B EIF5B EPB41L2 EPHB6 EPS8 FDX2 FHL2 FHL3 FKBP15 FOXK1 FSCN1 FTSJ3 GAA GALNT3 GCN1 GFER GMFB GNL3 GOLIM4 GORASP2 GOT1 GPRC5A GRN GSTK1 HDGFL2 HEXIM1 HMGA1 HMGA2 HMGN1 HMGN2 HMGN5 HNRNPAB IFIT1 IGF2R IGFBP7 IGSF10 ITPKC JPT1 KDM6B KGD4 KLHL32 KRT78 KTN1 LAD1 LARP1 LPP LTBP3 LY6D MANF MARCKS MARCKSL1 MBD1 MBP MEGF8 MORC4 MTARC2 MTCP1 MTDH NAGA NCOA5 NDUFB7 NDUFS6 NDUFV3 NEBL NEDD4 NENF NIPBL NOC3L NOP56 NPNT OCIAD1 OTUD4 PAWR PDLIM4 PDS5A PEBP1 PGK1 PICALM PLAUR PLGRKT PNPT1 PPIA PPP1R11 PPP1R12A PRDX4 PRKDC PRRC2A PRRC2C PTBP1 RBPMS RIDA RNMT RPL6 RPS17 RPS3A RSL1D1 SCAF8 SCARF2 SCP2 SDHAF4 SERPINB6 SFXN1 SLC25A1 SNRPB2 SORBS2 SPRR1A SPSB3 SSBP1 STIP1 STXBP3 SUCLG2 TCOF1 THBS1 TJP2 TKT TMOD3 TMSB10 TOMM22 TOR1AIP1 TRANK1 TRIP6 TXNDC17 UBAP2L UNC13D UQCRC2 VAPB VGLL4 VPS13D WFDC2 WIPF1 WIPF2 ZBED4 ZC3H11A ZDHHC5 ZYX

Column: 41598_2017_6922_MOESM3_ESM.xls-DOWN_in_CAF_Terms_with_Genes-Gene_Symbol
Caption: that were subjected to LC-MS/MS for comparison of proteomes by spectral counting. Of the 2,**3**  Supplementary Dataset 3
Genes (182): AATF ACAA2 ADAM28 AGER AK2 AKAP13 AKR1A1 AKR7A2 APEX1 ARHGDIA ARPC3 ASAP2 ASPDH ATP5F1E BCL11B BCL9 CA2 CAT CAVIN1 CCDC86 CCDC91 CD47 CDH1 CETN2 CHCHD4 CHIA CHMP4C CHMP5 CLIC5 CLIP1 CNN2 COL6A1 COL6A2 COL6A3 COTL1 COX5B CROCC CTNNA1 CUTA DDTL DGUOK DHRS7 DHX36 DNAH12 DSP EEA1 EIF3J EIF4EBP2 EPS8L2 ERC1 FABP5 FAM162A FASTKD2 FBLN2 FBN1 FDXR FGG FOXA1 FSTL4 G3BP1 GCSH GLRX GOLGA2 GOLGA3 GOLGA4 GOLGB1 GRSF1 GSTM1 GSTM2 GTF3C2 H1-1 H1-4 HADHB HAGH HDDC2 HMGB2 HP1BP3 HS1BP3 HSD17B4 HYI HYOU1 IDH2 INTS3 ITGA1 ITGA8 KHDRBS1 KRT1 KRT77 LAMA5 LAMC1 LBR LETM1 LGALS3 LRP1B LRPAP1 MACROD1 MAN2B1 MAP2 MAP4 MAP7 MAP9 MECR MIA3 MOCS1 MPRIP MRPL21 MRPS22 MRPS34 MRRF MUC4 MYCBPAP MYH14 MYO15A NDUFA10 NDUFA12 NDUFA5 NFKB2 NID1 NUCB2 NUDC NUP54 NUP98 OS9 OXCT1 PABPC1 PACSIN2 PARP3 PDIA4 PFDN5 PLXNB2 PPA2 PPIC PPID PPL PPP1R12C PPP1R14B PPP1R2 PRDX6 PRKCSH PRSS1 PSAP PSMA1 PTPN22 RAD23A RAI14 RCN2 RHOBTB3 RPLP0 RRBP1 RTN4 S100A11 SARNP SERPINH1 SFTPB SFTPD SGSH SHOX2 SNAP23 SPECC1 SQOR SRRM2 SSX2IP SYNE2 TACC2 TCEA1 TELO2 TGM2 THSD4 TNFRSF14 TOMM20 TPD52 TPD52L2 TPM1 TPM4 TPR TRIM28 TST UACA VNN1 WTAP ZBED8L ZNF638
